Paper: PMC10837891
Gene lists read by software from the paper's tables and supplementary files (Rummagene). Names were converted to human gene symbols, whatever the organism studied; row order is not kept.

Column: 12967_2024_4936_MOESM1_ESM.pdf-1-Gene
Genes (14): MUC17 ZNF471 SLC35G4 MAP3K2 HCAR3 DNAH3 MUC19 ASB1 KCNH6 ANKRD36 AHNAK2 MUC4 REG3A KRTAP10-12
